Source: Rummagene, which extracts columns of genes from supplementary tables. Genes are given as human symbols even where the study used another organism, and not in the table's order.

Genes (27): CPSF6, ALB, VDAC1, ALDH4A1, FMO5, FASN, VDAC2, PAH, MAT1A, GMPPA, ALDH1B1, LONP1, SELENBP1, STIM1, LDHA, GLUL, RPL37A, BCKDHA, PGM2, CBR1, BCKDHB, DBT, ACSM1, UGT1A1, LRRC59, CLUH, RPL26
Column: 18_2023_4706_MOESM2_ESM.docx-0-Acaa1b
Caption: Supplementary file2 (DOCX 206 KB)

Paper: PMC9905200
